Paper: PMC3728595 (part 1 of 4)
Gene lists read by software from the paper's tables and supplementary files (Rummagene). Names were converted to human gene symbols, whatever the organism studied; row order is not kept.

Column: srep02327.pdf-6-SDC1
Genes (19): FCER2 CD59 SERPINB9 PRDM1 BANK1 CD27 CD19 CXCR3 MS4A1 PAX5 BACH2 CD38 IL6R XBP1 CIITA IRF8 LDLR IRF4 CD5

Column: srep02327.pdf-9-SDC1
Genes (8): CD38 PRDM1 IRF8 XBP1 CD59 CD27 BACH2 IRF4

Column: srep02327.pdf-10-LYZ
Genes (49): HLA-DRA MPEG1 DUSP6 FGR COTL1 CYBB FTL ACTB NCF2 S100A9 FCN1 MSN HLA-DPB1 TYMP CD93 ATP6V1B2 TNFRSF1B APLP2 SERPINA1 VSIR LTA4H IFI30 CD74 TNFAIP2 ITGB2 PLXNB2 CD14 SAMHD1 FGL2 GRN CTSB LCP1 VIM CD68 CSF1R LRP1 LYN PSAP FTH1 TKT CD36 HLA-DPA1 DMXL2 ADA2 CTSS VCAN NOTCH2 KCTD12 HLA-DRB1

Column: srep02327.pdf-10-PSAP
Genes (48): HCK PLEK PLXNB2 NOTCH2 FGR IQGAP1 TNFAIP2 GNS ITGAX CSF1R CD300E FCN1 CTSS CYBB CPVL GRN COTL1 IFI30 LTA4H STAB1 TYMP NFAM1 IL17RA DMXL2 PPT1 LYN AOAH ADA2 HLA-DQB1 HK3 CD68 ITGAM HLA-DRB1 SERPINA1 HLA-DPA1 ZEB2 LILRB2 LRP1 MS4A6A CX3CR1 WARS1 PIK3AP1 TNFRSF1B TPP1 SH3BP2 TKT SAMHD1 TGFBI

Column: srep02327.pdf-10-LYZ_1
Genes (48): TLR4 TGFBI ANXA5 MARCHF1 IFNGR1 FCN1 TIMP2 GAS7 CORO1C MYCBP2 GRK3 ZMIZ1 MACF1 DMXL2 BACH1 AKAP13 MPEG1 CD14 SULF2 SRRM2 KCTD12 ATP11A SERPINA1 SPTLC2 S100A6 CPVL KMT2C VCAN FTL TET3 DICER1 CTSS ACTB FGL2 LRRFIP1 APLP2 CCR2 ZEB2 CFP PRRC2C CD300E IRAK3 LRP1 AHNAK TLR2 VPS13C SLC7A7 CYBB

Column: srep02327.pdf-10-FLNA
Genes (49): PIK3CD PLCB2 NUMA1 PIEZO1 NOTCH1 FKBP8 MYO9B FTL RPL29 MYO1F POLR2A ARHGAP45 ZYX LRP1 LTB EFHD2 PKN1 CCDC88B NCOR2 AKNA SBF1 CYBA PARP10 RNF44 ARAP1 NHERF1 TNFAIP2 GRK2 ITGB2 CORO1A PTPN6 HLA-C ABCA7 FGD3 ARHGDIA TCIRG1 TNK2 TBC1D10C SRCAP LRCH4 MYO1G PLEC HLA-F UNC13D LIMD2 ALDOA ARHGAP4 FMNL1 SEPTIN9

Column: srep02327.pdf-10-LYZ_2
Genes (49): CD300E MPEG1 CYBB CD14 TYROBP DUSP6 TNFAIP2 FGR COTL1 LTA4H CTSS CTSD KCTD12 MS4A6A FGL2 SERPINA1 CST3 IFI30 TGFBI ITGAM VCAN FCN1 STAB1 APLP2 GNS THEMIS2 TNFRSF1B VSIR LYN CD36 PSAP S100A8 CTSB CD68 GAS7 PIK3AP1 CX3CR1 HCK CPVL WARS1 LRP1 FCER1G TYMP CSF1R CD93 ITGB2 ZEB2 PLXNB2 GRN

Column: srep02327-s1.pdf-8-Gene_Symbol
Caption: Supplementary InformationSupplementary Information
Genes (58): KLHL36 IGF1 TRIB1 MZB1 ACP2 TM9SF1 TXNDC15 MTHFD2 RPL36AL FNDC3B PDIA5 TM9SF3 DLGAP4 TSHR SLAMF7 LARP1B PRR12 SKI ARHGAP42 SGK1 ITFG2 RAPGEF2 USO1 SELENOK CLINT1 MOXD1 NUCB2 SEL1L3 MCEE GALM SSR4 EDEM1 SRPRB FKBP2 WIPI1 CDV3 RAB1A SEL1L LAX1 RCBTB2 CTSO CD27 NEK8 GUSB ERLEC1 SLC33A1 ACADM WNT5B SEC31A PSAT1 SLC16A14 SAR1B LAMC1 RGS16 MAPKBP1 KANK1 ARFGAP3 TMED5

Column: srep02327-s1.pdf-8-Gene_Symbol_1
Caption: Supplementary InformationSupplementary Information
Genes (60): CAV1 HM13 FNDC3B SLC44A1 SEC24A CCNC IGLL5 CHPF BHLHA15 WFS1 NT5DC2 ATXN1 P4HB PSMD8 MZB1 TRAM1 ERP29 DDOST SPCS1 FAM171A1 CD38 CD27 ALG5 PPIB FKBP11 SLAMF7 ELL2 ERLEC1 TXNDC11 B4GALT3 GLCCI1 SSR1 IDH2 LMAN1 MAN1A1 TNFRSF17 EDEM2 HSP90B1 RPN2 SEMA4A SIL1 PRDX4 SEC11C LMAN2 ITM2C HDLBP XBP1 NOMO1 ERGIC3 SPATS2 GALNT2 RRBP1 TXNDC5 GGH PDIA4 NOMO2 RPN1 UBE2J1 EAF2 TMED10

Column: srep02327-s1.pdf-8-Gene_Symbol_2
Caption: Supplementary InformationSupplementary Information
Genes (61): INPP4A HID1 SIL1 PRDX4 IDH2 DENND5B ZBTB38 KCNN3 MANEA JCHAIN ITM2C SELENOS KCNK6 CMIP ZBP1 SLAMF7 HSPA13 TPST2 CHPF CDV3 UCHL1 MBNL2 CAV1 DNAJB9 WFS1 EDEM1 FNDC3B OAF PHGDH SCARB2 ERLEC1 IGLL1 MZB1 SEL1L3 BHLHA15 PABPC4 GLB1 RAPGEF5 KDELR1 NOMO1 RRAGD PINK1 PYCR1 TENT5C PPP2R5A CITED2 SSR4 LMBRD2 CD27 LRPAP1 RAP1GDS1 NUCB2 CCDC167 BCKDK SEC24A ADA2 NEU1 PDK1 ZMPSTE24 ERN1 GOLPH3

Column: srep02327-s1.pdf-8-Gene_Symbol_3
Caption: Supplementary InformationSupplementary Information
Genes (58): SYNGR2 EZR DNAL1 ZDHHC21 PRR5 ECH1 SHISA5 PHTF2 RPL29 RPLP2 OSGEPL1 ITM2C EIF3G NOP53 UGGT1 CERT1 LAT FAM91A1 ICAM3 CD81 RPS5 TIGAR LSM10 DDAH2 PHIP PFN1 RBM38 MRPL38 ZNF358 MCM5 PTPN22 TSR3 ZBTB44 MAF1 RPL13 TEX264 SAMD9L THUMPD1 CGGBP1 PTPRCAP CD79A SAMD9 RPS2 PPIG EEF2 FAM53B CD74 CRIP1 RPL8 MIF RAB1B PEX16 CNTRL LSP1 PPP4R3B SAR1B RPS15 APRT

Column: srep02327-s1.pdf-8-Gene_Symbol_4
Caption: Supplementary InformationSupplementary Information
Genes (51): COL6A2 INSR TLR2 ATP5F1E UNC13B B4GALT1 TTC39B PLEKHA7 SYNE1 EML4 B2M EPM2AIP1 CD80 SLCO3A1 CPXM1 SNTB2 CCR2 ATP6V1G1 IGLL5 FBXO34 BSG RPL34 SEMA3G CD200R1 NDUFB5 PIGT CLPTM1L AGPAT1 ZNF207 COMMD7 RPL27A RPS7 SAPCD2 IL17RA XBP1 MDC1 TPT1 NEU1 PARP14 PERP NSA2 LAMC1 CIB1 CD38 PFDN5 ATOX1 MAP1LC3B NSD2 CXCR3 SLC11A2 PCYT1A

Column: srep02327-s1.pdf-9-HEXB
Caption: Supplementary InformationSupplementary Information
Genes (74): SEC22B CNKSR1 PRRC1 SPCS3 STK10 FBXW7 DDX1 MNT CD38 HSPA13 HSP90B1 SUB1 MEI1 INPP4A SSR3 SYNM UNC13B SELENOS FBXW4 PATZ1 JAZF1 FKBP11 UAP1 CASP10 ALDH18A1 DYNLRB1 LTB SEC23B MBNL2 ITM2C GOLGA5 HID1 MAGT1 KCNN3 VEGFA IGLL5 CYCS TMEM198 GLG1 OPRL1 NOTCH1 RPN2 TRAM1 HEATR6 SEC24D DERL3 IFI27L1 REXO2 RPS27L CAV1 NUMA1 PIK3C2B FAM171A1 SPATS2 TMED2 PRDM1 PRDX4 SCAMP5 NFATC3 GYG1 SPI1 ACOXL NOMO2 JSRP1 ZNF664 OSTC LAP3 MANEA YIPF1 SPARC DERL2 SCFD1 MYO1D NXPE3

Column: srep02327-s1.pdf-9-ISOC2
Caption: Supplementary InformationSupplementary Information
Genes (75): DNAJC3 TRIB1 CKAP4 TRAM2 CEP128 DERL1 SSR4 NEU1 HSPA5 HSPA13 SELL RBM47 TMED2 CALR SMOX GANAB ACAT1 JCHAIN ST6GALNAC4 STT3A STT3B DCPS PREB SRPRA CRELD2 RPS6KB2 MOXD1 SEC61B OST4 GLDC SEL1L3 ATP5MG NUCB2 SELENOK TENT5C B4GALT1 KDELR2 CXCR3 BMP6 SEC14L1 HYOU1 ISG20 EDEM1 SEC13 ROMO1 CALU MAGED1 PYCR1 NDUFB8 SND1 FBH1 ERP44 ABCB9 COXFA4 IFI27L1 TXNDC15 SRPRB TMED9 PDIA5 SAR1B MAN2A1 APOL1 SLC33A1 DNAJB11 SSR2 CLPTM1L SUB1 OSTC MANEA SEC61A1 SPCS3 SRP54 GMPPB SF3B5 SEL1L

Column: srep02327-s1.pdf-9-ATF5
Caption: Supplementary InformationSupplementary Information
Genes (76): SEMA4A ETS1 PRKCSH OS9 ERGIC3 GFI1 KLHL14 MAGED1 VKORC1 MALT1 B9D1 WIPI1 SDC1 ADA NUCB1 MFF DERL3 HDLBP DDOST FKBP11 VEGFA EDEM2 WDR45 KDELR2 SLC7A5 NT5DC2 SEL1L ALDH1L2 IFI35 COPG1 TMEM214 DNAJC1 SLC39A9 HM13 MOXD1 NT5E SELENOK ITM2A CALU RNF122 MAPK1 MEI1 TMCO1 PCCB ARFGAP3 SRPRA LMAN1 FKBP2 CTSD HAX1 SEC11C MGAT1 RGS16 MYDGF RPN2 GLRX DNAJC3 CREB3L2 DERL2 EDEM3 TMED9 ACAD8 PDIA5 PSAP KDM2B EPB41L2 TXNDC15 GLCCI1 ABCC4 SLC7A11 SGK1 TRIB1 ERAP1 FNDC3A ARMCX3 SSR2

Column: srep02327-s1.pdf-9-ATP7A
Caption: Supplementary InformationSupplementary Information
Genes (73): BBLN FOXP4 PRPF40A KLHDC10 RNF126 VAT1 RABAC1 BPNT2 NELFB WASHC4 BCLAF1 EDEM3 AGFG1 CROCC PDLIM2 SENP7 C12orf57 POLR2I TNPO1 DDX1 CYB5R3 CNOT6L CRELD1 COX8A CCDC50 RAB11B FAM174C PTPA RALGPS2 POR IL4R ALDOA CCDC71 TTLL12 NUCB1 ANTKMT TLR7 SHKBP1 VPS28 PIK3C2A ARHGAP5 INO80D PJA2 NOSIP NCBP2 SLC35F5 ZDHHC17 SHLD2 HDAC5 DNAJC10 FUZ CAV1 KCNG1 MAP2K3 PLEKHJ1 COMTD1 LSM7 MOB1B ZBTB22 CCDC22 SIKE1 SCYL1 CENPB RPL36 IPMK NAA38 PTOV1 PLD4 DOP1A ARHGDIA RAB29 KRABD3 SMCHD1

Column: srep02327-s1.pdf-9-AHI1
Caption: Supplementary InformationSupplementary Information
Genes (74): GIMAP7 BMP8B RPL39 LIPA POLR1A NCAPH VRK2 NBEAL2 MFSD8 MYO1F IRF4 SLC4A8 TRIM46 ITM2C TXNDC5 TNFRSF17 CAV1 INPP1 CCR1 TSLIG3A RAP1GAP2 SYNJ2BP ATP11A ATP8B2 CD48 STARD9 SRSF5 PROSER1 TAF7 PLCB2 PSENEN ZNF180 ENTPD4 MACROD2 ITGB1 MRE11 ATP5IF1 RPS3A RPS29 MARCKS EEF2K SH3BP2 PLEKHF2 THBS3 ABHD2 PLEKHG3 ATP2B4 BTAF1 ARHGAP31 DCLK2 ZNF234 CDCA7 SURF1 CENPO LRRN2 TTYH2 FYRD1 POLE TRPM2 TUBGCP5 PSMB5 ILDR1 FLVCR1 NANP STAM RPL7A MOXD1 KDM7A CCDC61 PAICS RPL38 ZNF132 LAMTOR5 RWDD3

Column: srep02327-s1.pdf-10-BRPF1
Caption: Supplementary InformationSupplementary Information
Genes (76): TPD52 ALG5 OS9 AXIN1 B4GALT3 SIN3B TRAM2 PKN1 EPRS1 ELL2 SRP72 ITFG1 ADA2 GLRX FBF1 BRD1 RRBP1 PPP1R9B SLC44A2 LMAN1 TMEM59 APOL1 ST6GALNAC4 HDLBP SEC24A SIPA1 CCNC NFATC1 NOMO1 LARS1 ZC3H12A CALU NT5DC2 DENND5B ERAP1 PACS1 SLC2A1 KCNK6 IBTK PHKA1 SLC44A1 CCR7 DBNL C1GALT1C1 OAT NUGGC SDC1 BTBD2 SEC11C DNASE2 SLC7A5 ALDH1L2 ZNF862 RNASE6 XBP1 GMPPA AKNA HERPUD1 HCST GPLD1 SPCS2 RBM47 MAPK1 CYTIP DNAJC1 CREB3L2 ATOX1 B4GALT2 ATXN1 UBE2J1 FRAT1 SRP54 TARS1 TMCO1 TSG101 CITED2

Column: srep02327-s1.pdf-10-PDIA6
Caption: Supplementary InformationSupplementary Information
Genes (75): ADA2 PIK3C2B SLC38A10 COPA MANF SELENOS XAF1 ATP8B2 PRDX2 TOR3A ITFG1 ERAP1 SERF2 CANX DERL2 SSR3 DAD1 COPB2 COX7A2 GMPPA ITGB7 CLN6 LRPAP1 PIM2 IFI44L MAGT1 DNAJC1 KCNN3 RMDN2 GORASP2 BIK COPG1 IGF1 SEC24D MAGEH1 SUMF2 SRM CD59 HAX1 AMPD3 OS9 TMEM184B AKR1B1 LAX1 SLC39A7 USO1 H1-2 UBA5 WIPI1 PRDX5 PABPC4 ZBP1 B4GALT2 SDF2L1 TMEM59 YIPF1 CHCHD2 LIME1 DUSP5 SMIM20 UAP1 DENND1B ATP5MJ RAP1GDS1 MYO1D RSBN1 C1GALT1C1 UQCRQ UCHL1 ZNF250 RCBTB2 ATP5F1A HID1 SELENOT KCNK6

Column: srep02327-s1.pdf-10-JAK1
Caption: Supplementary InformationSupplementary Information
Genes (76): NUGGC ERGIC2 SLC38A5 PDIA4 PAM SLC25A23 WARS1 XBP1 SERP1 SPCS1 TARS1 TBXAS1 LTAP1 CNKSR1 B4GALT3 SRPRB FICD ST6GALNAC4 RCN1 RUBCNL YWHAG TXNDC11 PTPN12 MGAT2 QPCTL ATF4 SLC1A4 SLC39A14 UGGT2 MAN1B1 RAB37 SERPINB9 ST7 JSRP1 HERPUD1 CCR2 SSR3 ACO2 YIPF5 GALNT2 ATXN1 SLC16A14 DERL1 CKAP4 LAP3 ITGB7 ARCN1 GORASP2 SCN3A SLC38A10 ADARB1 PHKA2 AKAP19 PREB ERC1 UBE2J1 SPATS2 DIPK1A CERS6 ARF4 SLC30A7 PIGT SLC33A1 SEC24D CNP MCC PDXK FBH1 UAP1 LMAN2 B2M USO1 TM9SF2 HDAC1 MAN1A1 SLC1A5

Column: srep02327-s1.pdf-10-C10orf118
Caption: Supplementary InformationSupplementary Information
Genes (74): LTB EHD1 ETHE1 TRADD PCM1 CNKSR2 ATP13A3 P4HTM UPF2 MAP1S NEMF ATOSA SSBP4 FBXW5 CYC1 ZFYVE16 TRIM28 RCCD1 DEAF1 PAXX XAB2 SLC39A3 SP3 MICALL1 CTDSP1 ZDHHC12 CARMIL2 FAAP20 ATR CORO1A ARPC1B CDC27 TSTD1 MBD3 SF3B5 DENND4A SNX17 SLTM SLC35A5 U2SURP ZNF664 RALY CD38 MS4A1 YTHDC2 NMI NENF DLGAP4 NFATC1 RPH3AL CHD1 PARP9 MPG PCNX4 XBP1 BLK CYBA FOXN2 CD46 PIGQ PTGES2 ZNF148 FNDC3A MED25 PACS2 SAMD1 ANKRD13D LTBP3 MTA1 LMAN2 SLC36A4 FKBP8 CCDC82 SF3A2

Column: srep02327-s1.pdf-10-DIP2A
Caption: Supplementary InformationSupplementary Information
Genes (72): RTRAF H2BC12 MYADM CASP10 RAB3IP ACAD11 RPRD1A SSR4 ANAPC16 RRAGD ABAT GRIN3A NT5DC2 NUCB2 RNFT1 USP36 PSTPIP2 PQBP1 MYDGF PLA2G12A GPRASP1 LRPAP1 RPN2 SLC25A30 PTPRF NDUFB3 SLFN11 NBPF9 SDC1 CRLS1 H1-2 ADAT2 ZNF154 RPS15A TSPOAP1 DYNLT2B SLC25A23 TENT5C TRIO SPATA13 COMMD6 RHPN2 TMEM184B TMEM258 SLC38A5 PTMS NOP16 SUPV3L1 SLAMF7 YWHAG SYNE3 IFIT5 ATP6V1H ATP2A2 OCIAD2 NTAN1 FUT8 RPL36AL ABCA2 ATP6V0E1 IL6R ZNF34 SDK2 MYO1B WDR19 RNF125 EP400 DNMT3B AMOT UCHL1 SAXO2 SEC14L1

Column: srep02327-s1.pdf-11-SCARB2
Caption: Supplementary InformationSupplementary Information
Genes (75): FMNL3 SERP1 PHF12 QPCTL TXNDC11 SRGN JADE2 BCL2L11 DNAJC3 SLA IDE TMED10 DGKD CD37 ATG13 RUNX2 BIRC3 MAN1A1 TMEM80 CISD2 CYB561D1 DNAJB9 PLEKHA2 ZBP1 STT3A SRP68 PYCR1 TBC1D10C MAST3 CLEC17A IFI27L2 SPCS1 GLDC IDH2 SLC39A14 ATP8B2 FAM174A UCK2 SCAF4 GLCCI1 FKBP15 LSM14B SEC61A1 GPX7 PMM2 PIGT STT3B SSR2 FBH1 ATP6AP1 DPAGT1 EZR SIL1 EVL EAF2 ZNF783 CHID1 EDEM2 MRPS33 COXFA4 GOLPH3L DDOST CCT8 MTRR SPPL2B KMO GALNT2 PERP VCL NSMF COPB2 ARMCX3 KIAA0753 SEC14L1 NDFIP2

Column: srep02327-s1.pdf-11-COX7B
Caption: Supplementary InformationSupplementary Information
Genes (77): NUCB1 SERP1 QPCTL CENPM TP53I11 CDR2 NUDT2 BCL2L11 TM9SF2 KDELR1 TMEM258 ABLIM1 CHAC2 SLC35B1 B2M ATP2A2 SLC16A14 WNT5B COPE ERC1 EEIG2 RABAC1 PSMA5 MGAT1 ZNF638 ARF4 ATP5PF MALT1 TMEM165 SLC1A4 PEBP1 MGLL EIF2S1 MCC SEC23B MRPL22 PDK1 IFNAR2 SCAMP5 YIF1B ATP5ME TET3 ATG13 PHF11 IDE SURF4 SCARB2 ALDH1L2 VAV3 ESR1 ARNT MLEC ADIPOR1 CASP10 CHD3 GLG1 PIK3CD ZCCHC2 ARF1 CREB3 TM9SF1 TMT1A MPC1 RAB12 TMEM147 GAPT SLC52A2 MET PERP CNKSR1 ARMH3 SNRPG ME2 PAXBP1 DIPK1A EHD3 YWHAE

Column: srep02327-s1.pdf-11-FIG4
Caption: Supplementary InformationSupplementary Information
Genes (75): TMED10 SEC61A1 B4GALT1 LANCL1 SRP54 GNL3 SMAD3 SP110 OGDH MPST CD38 ATP13A1 UNC13B GOSR2 STT3A CDR2 SPARC CYFIP2 ISG20 SPCS3 TRAM1 ATRN LAMC1 SLC39A7 GPRC5D TMED5 RPN1 EIF2AK3 SIPA1L1 PLOD1 GMPPA RAP2A KMT2E PLD3 PLOD3 SLC44A1 FAM8A1 UBTF ATP6AP1 KIF19 KRTCAP2 BCL2 GFPT1 ARID4A RABAC1 TAF7 VDR MAN2B1 TBC1D7 NDRG3 ATXN7L3B PARM1 GMPPB CREB3 CHST12 MOGS AGA SRP72 TMEM208 SKAP1 PRDX5 PDE1B FOXO1 FAM171A1 DNAJC7 AARS1 SRM DCAF12 RGCC MTSS1 ITCH PPIB BPNT2 TMEM184B PRKX

Column: srep02327-s1.pdf-11-DRAP1
Caption: Supplementary InformationSupplementary Information
Genes (74): LAP3 SLAMF7 SACS SPINT2 REX1BD SPATS2 RC3H1 CCAR1 IDH3B TYSND1 YIF1A ZNF655 DYRK1B MRPL12 DBT GLDC LIMD2 HSPA13 RBM42 USP33 WDR83 PRCC EML4 LARS1 STOML1 CSK ANKRD12 CHMP1A TLR6 UBE2A FCGRT GOLGA4 ACTN4 ALKBH7 TMTC3 CHCHD10 TSEN54 TMOD2 RBM26 RBM41 MRPL28 FOXK2 UCP2 CDK2AP2 BRWD3 TCF3 NCOR2 HCFC1R1 LY6E ARL6IP4 DDX60L ZNF638 SEL1L TOP2B IGFLR1 JAK2 ZBTB38 CNN2 USP16 SOCS4 CFAP418 CTDSPL2 PIK3R2 TMEM222 ISYNA1 MMP17 EPN1 TAGLN2 STT3B RNF6 TXNRD1 NUCB2 DNM2 CALM3

Column: srep02327-s1.pdf-11-DCST2
Caption: Supplementary InformationSupplementary Information
Genes (74): TCTN1 TNFAIP2 WDHD1 ZEB2 DHX33 IREB2 EAF2 ZNF445 RAVER2 HSP90B1 SLC35B1 ZNF35 GALNT2 WASHC3 RAD51 BTF3 GABARAP CYB561 THOC2 TBC1D8 GDF11 CKAP4 PRKAB2 TMTC3 SLC7A1 SPN PHACTR1 TWSG1 SLC38A11 GBP2 GALNT11 SLX4 FOSL2 TCEA1 KDELR1 PCK2 ZNF587 UTP20 NOL9 AARS1 SEMA4G PDK1 CLDND1 RALGPS1 PDIA4 MCM9 ZNF605 MYB GNAS PLCG1 KIF14 NEK7 ITGA6 SSR2 GABPB1 AOAH GOLGA1 RPL30 WDFY2 APOL1 FOXN2 MZB1 SDE2 JCHAIN SELPLG NUP155 TNRC6A ABHD5 UVSSA GET1 TGFBR2 GPR160 NOMO3 SLC16A1

Column: srep02327-s1.pdf-12-DAD1
Caption: Supplementary InformationSupplementary Information
Genes (77): TMEM64 CD40 CD59 PI4K2B KRI1 HSPA5 ITM2A GNL3 NOM1 JCHAIN L3MBTL3 GFPT1 UGGT1 NUS1 ARRDC1 ALG8 ARHGAP45 TPST2 TMEM263 SEC63 SYNGAP1 DCPS CDR2 GFI1 GLUL DENND1B HM13 MYO9B ATP5ME ITGA3 ZBTB38 IRF2BPL INPP5D STARD7 IQGAP2 AK3 CKS2 CD24 TENT5C PRRC2A GLT8D1 TNFRSF17 NDUFA9 PPIB AARS1 IER3IP1 EI24 USP48 HK1 RIN3 DUSP5 COX5A COPZ1 NUP88 ERGIC3 GORASP2 SEC61G ZMIZ2 ANKRD28 KCTD3 CNP QSOX2 COPA MRPL51 WDR77 MAPK1IP1L ZNF260 ADIPOR1 NDUFA1 PACS2 PLD3 SEC61B TST SEMA4A PDIA4 NRDC USP35

Column: srep02327-s1.pdf-12-ATG12
Caption: Supplementary InformationSupplementary Information
Genes (77): TMEM214 NUFIP2 BANK1 GFPT1 CCDC69 CRIP1 ERV3-1 SPARC ZNF525 NXF1 NDUFB9 TMED3 NDUFS3 NDUFV2 COX5A RUBCNL YKT6 CCDC167 BCKDK ARFGAP3 CD320 SLC35A2 SLIRP NCOA3 GPAA1 DNASE2 OGG1 PUDP NOL8 HIPK2 CERT1 VCP MDH2 FMNL3 GNAS ACYP1 WDFY4 SUCLG1 UQCRH NXPE3 CTSH ZNF300 HDAC1 TTC24 DENND5B MDM2 ANAPC5 SDC1 KRI1 TNFRSF13B ZFP36L1 FOXP1 LRRC59 FBXO33 SLC31A1 CD72 HMMR CR2 TUFM MTDH TMEM208 ITSN2 MYO1B MACROD2 DDB1 CLEC17A TOP1 TXN GLMP EML4 B9D1 DCAF12 ATP5MK DSP BPNT2 ARHGAP17 EMC7

Column: srep02327-s1.pdf-12-SEC23B
Caption: Supplementary InformationSupplementary Information
Genes (76): ZNF275 RBM47 GOLGA2 CRELD2 CHST15 B4GALT2 IFI27L1 RGS13 P4HB HSPA5 IFI6 CERK APBB1 SLC39A8 TXLNA HSP90B1 PHLPP2 DEK LAX1 PCM1 P2RY14 TMED7 RAB1A NDFIP2 KIF21A CYTIP GLMP ALG2 EIF2S2 SCFD1 FNBP1 PKD1 SNRNP48 MANF TM9SF3 YKT6 STT3B APOL6 KDM5B NIN PSEN2 UBA5 SPOCK2 MAN2A1 CBX1 DENND1B CD22 CXCR3 CHPF2 TMEM263 PIEZO1 PDIA3 SRP68 GNAS SETD7 CLPTM1L REC8 TMEM147 CLCC1 PDE7A SND1 SEC63 SELL PCF11 SLAMF1 SH3BP5 RPS23 GUSB ZNF107 GPT2 PAN3 AXIN2 DAPK1 IL4R COPA MLEC

Column: srep02327-s1.pdf-12-PKN1
Caption: Supplementary InformationSupplementary Information
Genes (77): POLD2 PRMT1 DIS3 NSUN5 NUBP2 FBXO11 PFKL POLR2E PCMTD1 NABP1 SETD1A ERLEC1 LTN1 DCXR RPAP3 RSRC2 GPS1 ARPP19 TSC22D4 VPS54 SLC39A14 CAPN15 BIN1 SEC11C VPS13A MYO1G TENT5C NCBP1 DYNC2I2 WAS EBP DPP7 ANKMY1 PRKAB2 GLCCI1 KNTC1 TGFB1 GUK1 GOLT1B TMX3 GPAA1 RPN2 RAB31 FAM13B NME4 CLN3 EPHB6 KRAS CFAP410 ALDH1L2 SEC24D ZNF428 HOOK3 USP15 ZNF107 CCDC137 UBE2J2 RIF1 TFEB GPSM3 NCF1 ST6GALNAC6 PIK3R5 TIMM13 CAPN10 EFR3A R3HDM4 THAP4 ATP2B1 ZNF292 TANK MBOAT7 ITCH RASSF7 ZFAND4 CLIP2 TRIP12

Column: srep02327-s1.pdf-12-C2orf28
Caption: Supplementary InformationSupplementary Information
Genes (74): CHMP1B GLYCTK AGO2 PHLDB2 WNT16 TRIM47 DYNC2LI1 PDIA5 GAPVD1 DNM1L TSC22D1 JRK ALDH1L2 TRAM2 DDOST DYNC2I1 ZC3H6 ITM2A RPL22L1 ZNF358 IDH2 NACA OGT NUAK2 ZBTB40 PLCD1 MRPS33 ZYG11A GRIN3B TIMM17B SLC16A14 ZNF507 SLC43A3 PRXL2C DDX17 PBLD PALLD MAP4K3 GUF1 LMO7 IKZF5 PSMD11 ARVCF FCRLA TMED9 GPANK1 C1RL PML YIF1B KLF7 RSL24D1 RAB11FIP1 HMGB3 CAB39L TIGIT AGAP3 P4HB TESPA1 ANKRD42 PGM3 ITPRIP RPL14 SERTAD2 PDSS2 MTRR TIMP1 ERLEC1 SUMO2 DNAAF9 REXO2 KCNH8 ZNF773 ST13 CD27

Column: srep02327-s1.pdf-13-PIM2
Caption: Supplementary InformationSupplementary Information
Genes (76): PRKX SMPD2 DNAJB11 HIP1R ORC3 RAP1GDS1 MICAL3 LEMD2 CCR2 KDM6B CD22 ATG4A CARF COPG1 PSPH TMT1A ATP5MG RPN1 MLLT6 ITGB7 CDC42BPB MRPL33 ABR PREB PCED1A RUBCNL TTC39C DAP LAMP2 GUCD1 DSTN LDLR PURB FBXL12 MLEC XPO6 RTN3 CDK6 HYOU1 TM9SF2 MSRB2 TMEM165 WFS1 FDX1 MET ZNF559 SSR1 ATXN2L TNRC6C PITPNM1 PHYHD1 CSNK1E ST8SIA4 NDUFV2 DDR1 CADM1 GLB1 EPHB6 SIK3 MOB1B SCAF8 ZFP90 MAN1A2 KDELR1 SRP19 FLOT2 GIGYF1 ADA EHMT2 GMIP FUS CLCC1 BLK SLC1A4 TRAPPC14 IL21R

Column: srep02327-s1.pdf-13-C8orf80
Caption: Supplementary InformationSupplementary Information
Genes (73): PIGT GBA1 PLEKHA2 NDUFAB1 SP110 VOPP1 FNBP4 NUP88 SLC39A9 KANSL1L SLC25A46 LRRC8C TMED5 TRIM22 SNX2 BSG ABAT GFI1 DERL3 SDF4 CD22 GMDS LARGE2 SYNE3 PMVK GHITM ATOX1 KLF10 NUS1 ATP5MF DDX60L TMEM131L DOLPP1 YTHDC2 SLC38A5 DENND11 UBP1 PARP12 ERGIC2 RBM25 FCER2 ENO3 SNX22 NOP10 APOBEC3B UFD1 SNX1 SLC7A5 TOP3B AQP3 GTF3C6 PSMA6 MAPK6 UGGT1 ALG3 KLHL14 MRPL48 TXNDC12 INPP4A EIF4G1 CXorf65 PPFIBP1 PTGS1 RIGI SEC61G BTN2A1 CHST12 CBLN3 TLR6 LAP3 UQCRFS1 SC5D ARL5A

Column: srep02327-s1.pdf-13-TBL2
Caption: Supplementary InformationSupplementary Information
Genes (74): ELL2 HNRNPH3 BSG CAMK2D MAML2 PITPNM2 SYNGAP1 VAV3 ALG9 DNAJC10 SEC61B SRGN ZBTB4 WDR11 SEC22B IDE TMEM59 ZNF525 CELF2 TMEM258 GRK5 MAN1A2 WNT5B HYOU1 CHID1 CLN6 INPP5D REV1 PRKCB NCOA3 EPHA4 RRBP1 OSTC FUCA2 RBMS1 DHX9 SLC35B1 DENND11 SEC14L1 OAS1 DGKA ADAR APOL1 KIAA0513 CD47 ARHGAP24 CASP3 BCL6 SEC11A LRRC59 TMED2 VPS54 SF1 ZNF622 AACS RALB TAB2 GNA12 PRKCE ARID3A ANKRD44 AP3D1 GOLPH3L KANK1 ARRB2 CHI3L2 IKZF2 OAS2 SYVN1 SDF4 FCRL3 SLC31A1 IFNAR1 CBFA2T2

Column: srep02327-s1.pdf-13-CUL4B
Caption: Supplementary InformationSupplementary Information
Genes (77): KIFC2 SMARCA4 ZNF688 PTK6 STK11 USO1 DMD DHCR7 GNB2 JAZF1 ERBIN COL18A1 CCDC47 UBA6 LIMS2 MPND SART1 SLC44A2 MYO7B SH3GLB2 PNPLA6 DCAF15 MTFR1 GRINA MZB1 MFN1 SEC24A SPCS3 TSPO APC ATF7IP2 RABEP1 ACSF3 FAM89B HDLBP SYNCRIP CLTB CD47 ADISSP CEP57 CCDC91 SIRT7 FNDC3B FCER2 ATP6V0C MCC ELL2 FPGS UBA5 SMC6 ZNF264 WDR13 NBN ZNF678 COASY BCL7C PRKCSH PGLS RRM2B MBD4 AK3 ATXN2L MTREX MAP2K2 HS1BP3 ZYG11B TXN2 CREB1 ADAM8 KCTD9 NAA50 SLC33A2 TWF2 TNKS2 THEM6 CCDC92 COQ10B

Column: srep02327-s1.pdf-13-ABHD12
Caption: Supplementary InformationSupplementary Information
Genes (73): CCDC39 NOP9 LXN NF2 NDUFV2 CASP3 PCDHGC3 DNAH8 DLG4 ZNF417 STAT1 NUGGC SUFU ITPRIPL2 TBC1D22B POLE2 DNAJC3 PRICKLE2 ZBTB37 RPS23 GANC B3GNT2 CIAO2A DTWD2 MRPL45 ELK3 HMBS TXK CFD SORL1 IRAK3 TRAPPC14 ZBTB7A SAMD3 CSF3R C1GALT1C1 MACIR ACOT7 CAMK1 LILRB2 HM13 LRTOMT FNIP2 SACS ZSCAN2 SPSB1 EEF1AKMT1 PLEC ZNF654 SLFN5 AUTS2 ZNF511 ADAM9 EIF4G1 CRACR2A CELF2 PIGG HIPK2 HAUS6 CRY1 TYMP LY86 KTI12 CEP78 ASPM GLMN COLQ ADAM28 RMI1 FAM168A KRABD2 PLEKHG2 DENND11

Column: srep02327-s1.pdf-14-CYFIP2
Caption: Supplementary InformationSupplementary Information
Genes (72): TMEM131L MGAT2 DRAM2 TCL1A MESD PPARD CHST15 KRTCAP2 ATF4 GPAT4 UTP3 ENTPD7 LRRC59 C9orf72 CLCN6 CEP128 MINK1 MRTFA B9D1 HIPK2 CKAP4 ELL NOP53 PFKFB2 FCER2 SYT17 SLC30A5 NBEA MAN2A1 PDE7A CARMIL2 CHPF2 RCN1 ZNF804A VOPP1 PABPC4 SUN2 FDPS SLC39A9 ALG2 PSMA6 PLAAT2 ARHGAP30 IFNGR2 HIP1 UBE2G1 KDM4B SIGIRR COX7A2 GPRIN3 SH3TC1 MYDGF UCHL5 RIPOR1 RFC1 SEC13 EIF5B PAX5 WDFY4 PSMD7 RRAGD C1orf52 GRK2 MAP3K14 CHD8 COPB1 PLEKHG1 COMMD3 ARF4 FZD3 DIPK1A ZNF585B

Column: srep02327-s1.pdf-14-HERPUD1
Caption: Supplementary InformationSupplementary Information
Genes (75): PPA1 PLEKHF2 DYNLRB1 TTC14 RFC1 CD19 MGAT2 PARVG UQCRC1 EPRS1 ATF6 TM9SF3 MBTPS2 SGK1 RAB36 BUD23 UBE2G1 SLC4A7 GUSB GALNT14 DMD CNP NTHL1 GPRIN3 CREB3L2 ENAH POLR2L PLAAT3 MRPL39 UNC119 MIXL1 CLCF1 EDF1 SP100 CNR2 VDR UBE2T CPEB4 ALG2 ZNF593 DGKA PLOD1 OAF CWC25 LSP1 TSHR PBX2 NDUFAF1 ATP5MC3 TEP1 ATP6AP1 PIEZO1 IKBKE RAB1A SRP68 ZNF320 DYRK2 NDUFA11 CDV3 PRKCI FXN COMMD1 DDX49 CDC14A CYCS TXNDC17 MLST8 PGRMC2 RBM6 ZNF234 NDUFB6 VAMP4 ZNF493 ATP6V0B GPRC5D

Column: srep02327-s1.pdf-14-NOMO2
Caption: Supplementary InformationSupplementary Information
Genes (76): PRDM15 SESN2 PHF20 ATRAID IRF1 SATB1 EPRS1 LIME1 SLC30A5 QSOX1 PRDM1 PKIG FAR2 SMC6 CCNC TTYH3 GLIPR1 CASP10 NCK2 VEZF1 COPB2 EXT1 SEC61G MFSD11 FITM2 ITGAM STARD5 TMEM39A ARL6IP5 CALR MTHFD2 PTPRC SETD2 RIPOR2 SLC52A2 L3MBTL3 NANS OSBP CD96 SLC35E1 VCP CD37 DAAM1 MCM9 PPP4R3A STIM1 TRANK1 TAPBPL GSTM2 PSIP1 SCARB1 SEC13 RPS6KA3 NPAT SUB1 CR2 MBNL3 PI4K2B LAIR1 DYRK2 MPC1 ABLIM1 TRAM2 SURF4 STARD13 SHMT2 CLIC1 SMAD4 MYO7B TPM3 DSTN APOL2 AEBP2 NET1 PCK2 IRF8

Column: srep02327-s1.pdf-14-TECPR1
Caption: Supplementary InformationSupplementary Information
Genes (77): DVL2 RAVER1 RHOBTB3 ZNF296 RPS6KB2 TCL1A ERO1A ATP11C NPTN TNFSF10 IDH3A RNH1 ZNF518A CASP8AP2 DCPH1 PAK4 NME2 LMBRD1 GFPT1 TRAM2 PRR14 DGKZ UBE2W ARRDC1 ZNF518B EOGT CCDC117 PPP5C IMPDH1 CCDC88A EIF2AK2 TNFRSF14 H2AX LMAN1 TBCB B3GALT6 GRK6 PPOX TSHR RNPEPL1 CNOT6 ERF AXIN1 PHPT1 DHX36 TMX1 MYDGF COPB1 STK38L UBXN4 CDK10 GHDC IGSF8 NDUFB7 S1PR4 NUDT21 ADRM1 WDR18 GMFB SPTLC1 DIPK1B INTS5 ZNF385A FAM20B STXBP3 THRA LRRC58 SGSM3 MRPL3 CWF19L2 MTR AGRN FASN VPS26A KLC4 LYL1 PICALM

Column: srep02327-s1.pdf-14-DTL
Caption: Supplementary InformationSupplementary Information
Genes (74): NEK3 SURF4 FOCAD FEM1B TMED10 KIAA0513 LLPH ACADSB IFI27L2 CHAF1A NPAT RPS24 BASP1 SELENOS PRDX6 ARID2 STK3 ZNF410 LNPEP CHST15 ZNF101 NEIL1 RAD54L2 STAC3 TXNDC11 FASN EDN1 ARID5B PPIB FICD FANCD2 KCTD3 SRP19 ZBP1 TASP1 RSF1 LRFN1 HMBOX1 HASPIN DENND1B RPN1 SIL1 JAML SLC25A45 PRDX2 B3GNT7 THRA SPEN AKAP1 NUDT13 H2AC6 TSEN54 HEATR6 CACNB4 PTCD2 MGAT5 C3AR1 PARP16 SGCE DNAH1 PIAS2 KDM4A HECTD1 B9D1 MYSM1 TP53INP1 SPARC PALD1 RBM25 HERPUD2 ZNF624 GPATCH2L GPM6B BCAP31

Column: srep02327-s1.pdf-15-IMPAD1
Caption: Supplementary InformationSupplementary Information
Genes (74): BMP2K CNPPD1 NUDT5 MAP3K1 NEU1 FNDC3A GALK2 ARCN1 CHD3 PIGK GGA3 NIBAN3 IER5 ARHGAP17 MMADHC KLF10 CD79B OXSR1 ATP5F1A TRMT1 CANX PARVG SND1 FAF2 ANG PHC1 KDM4C HELZ2 MED15 ARRDC2 ZNF846 E4F1 MRPL3 LCN10 CSNK1G2 PDE8A FKBP14 PIM1 TFG PTGES3 STAT6 RYK BCAP29 NME4 TIMD4 FGR ZNF529 MYH9 TBXAS1 ARHGEF18 PRMT5 VMA22 IRF8 LIMD2 HCK FCMR SELENOT RNF216 DCAF12 ABCA2 GHITM BCL11A FOXP1 ARL1 ADCY7 BICD2 MYO1G CNPY3 DERL1 OSGEP TMED9 ADAP2 DTX4 NRAS

Column: srep02327-s1.pdf-15-SLC25A5
Caption: Supplementary InformationSupplementary Information
Genes (75): KHNYN CASP3 SATB1 PIGK BCL11A EFCAB13 WASHC4 GGA2 FGD2 HEXB TCF19 CHST15 MRPS18A CD1A TPST2 HNRNPAB EIF2S2 PRPF39 JUP AP1G2 TMC8 ELL SMAD3 GAPDH TOP1MT NOMO3 SESTD1 PATJ CEPT1 IGF2R SOWAHC ATP5F1B RALGPS2 POMP RNF44 APMAP PRRC1 CIITA PRDM1 SLC39A14 ATP6AP2 IKBIP SHMT1 GLI1 KIF21A TIA1 ARSB AGAP6 CD99L2 KMO BIRC3 L3MBTL3 MYG1 LDLRAP1 GAS6 WDSUB1 ZDHHC12 PSMC3 TMCO1 FKBP2 STAT2 CDC6 IBTK VPS25 UHRF2 PILRB FHIP1B POMT2 TANC1 STIM2 PARP14 TMOD2 ZNF761 NET1 RHBDD3

Column: srep02327-s1.pdf-15-NAAA
Caption: Supplementary InformationSupplementary Information
Genes (75): PIM2 ACKR3 SLC39A10 TMC8 FBXW7 PACS1 DNAJB11 GGA2 HEXB STBD1 STAT5B NIBAN3 LONP1 GLG1 RTN3 TNFRSF17 BICRA SPECC1L SIX5 ZNF418 GUCD1 HIF1A BMP2K RCBTB2 PEG10 CEP120 PAIP2B HS2ST1 TAF4 MICAL3 RERE DAP GBF1 SOCS5 ZNF821 UGGT1 SFXN4 ZNF395 BACH2 ERP44 CAMK2N1 SPPL2B NEK9 P2RX5 PRDX2 ITFG1 AFF3 ALDH18A1 NOTCH2 LIMK2 PRMT2IP LGALS1 PDIA6 XPO1 LIN52 IFI30 ISG15 TLE1 FTSJ1 MGAT5 DDR1 LARP1B STK17A PMM2 MIER1 ADM UHMK1 ACOXL ZNF529 SCAMP5 MILR1 NRIP1 N4BP2 ZNF266 CARMIL2

Column: srep02327-s1.pdf-15-SENP6
Caption: Supplementary InformationSupplementary Information
Genes (74): ODR4 CDC50A SLC2A6 TMED5 SPIN3 RBM10 CD79B RAPGEF2 RBM25 BRAT1 POLG CPNE3 ATRX DLD ISOC2 PCNX2 PTBP1 ZNF45 C11orf68 CCS SH2B2 SLC25A1 MCRIP2 PSME4 CFAP97 MTERF1 XRN1 SDK2 MFNG MLLT1 RHOT2 SECISBP2L EML3 ABHD8 MIIP MCTS1 ARHGAP12 RANBP2 SPPL2B STAG2 STK40 KCNQ1 PHETA1 SLC39A4 PKNOX1 SLC75A1 ATP5F1D LIPT2 CHUK DRC9 JCHAIN NFYB FLOT2 YPEL3 MMP24 EIF3K ATP6V0A2 OBSCN COPB2 KBTBD8 SLFN11 TEDC1 YTHDF3 TAOK1 FAM76B ZMYM5 CAPN1 ORAI1 ACTR1B NT5C GPX1 USP53 RINT1 INO80E

Column: srep02327-s1.pdf-15-ZNF527
Caption: Supplementary InformationSupplementary Information
Genes (69): ZNF532 ZNF799 STARD3NL LAPTM4A RALY MAGED1 CKS1B UQCRFS1 HCCS PEX1 BNIP3L SLC39A10 PARP15 PUM1 OSER1 VPS13A LMAN2 PRDM1 PSMB6 TUBA1A PAG1 MZT2A SLC18B1 RXRA ESF1 PLXNA3 BNIP1 LYRM1 ATG2B FAM89B CHCHD2 CLSTN3 FPGT LSM11 DZANK1 FKBP2 PLOD1 SPIB HGSNAT THEMIS2 SFPQ ATP6V1E2 TSEN34 SAMD4A C3orf62 KCND1 ARL8A TIGD5 CD93 SMG6 ZYX WDR90 WHRN STRADB PDE1B MMACHC KCNAB1 KIFC1 FAM120B YWHAE UBC LYZ MTFR2 NCOA2 PLD3 RNF146 TMEM230 BARD1 HMGN4

Column: srep02327-s1.pdf-16-IRF4
Caption: Supplementary InformationSupplementary Information
Genes (76): LRPAP1 UNC119 MTSS1 TGFB1 PARM1 SGCE CASP3 ERO1A EBF1 GPRC5D PRRC2B PPP1R12C NT5C SIPA1L1 ALG14 SNX22 GPR180 GNB5 RASSF1 NANS DAGLB CEPT1 GGA2 PRKCB METTL4 ORAI3 EHD1 GGH PRKCE BIN1 ARHGAP4 PSMA4 TXNDC17 TRAK1 UBA5 DYNLL2 SF1 GATD1 TIMM17A CRLF3 NUDCD3 KCTD13 RNF44 SMCR8 MYO1E TMEM214 ELF4 RGS19 IDI1 XKRX BCAS4 UTP25 LMAN2 SLC1A5 ZNF548 SRPRA MDM2 MORF4L2 BMP6 GIPR ERN1 TP53INP1 LIMS1 ZNF516 CCDC167 TPCN1 APMAP SLC39A7 COL9A2 UBXN4 CBX7 NUP214 CD74 RFX5 XYLT2 MRPL13

Column: srep02327-s1.pdf-16-C4orf34
Caption: Supplementary InformationSupplementary Information
Genes (73): PSMA2 MICAL3 SLC7A11 ANKZF1 ECHS1 TECR ARMCX3 AHCY CLTC MBNL2 BDH2 LTAP1 ERH KCTD7 RYK NANS CCR2 CYB561A3 CHCHD1 PSMC2 PLOD3 CYC1 CAMK2D MEI1 AARS1 TRAF5 PATL1 MS4A1 MAP9 ZNF107 BACE1 HVCN1 NUP43 POP4 CEP295 HARS2 SLC25A23 DNAJB9 MOB1B SLC16A1 PHPT1 CMTR2 ZFC3H1 TMEM67 PARK7 OFD1 TBL2 C3orf52 TNFRSF13C ITPR3 NDUFA13 RBM3 CNPY2 IRF8 CEP290 E2F7 CERK JRKL GSTP1 SDHA PDHX NDUFA7 SLC25A3 GTF2A2 PIF1 KATNB1 STOML2 EIF5A ZNF333 TMEM175 NDFIP2 SYNGAP1 CARMIL2

Column: srep02327-s1.pdf-16-RANBP10
Caption: Supplementary InformationSupplementary Information
Genes (75): GUK1 IFIT1 TRAK1 NOMO3 RRM2B CCDC93 ANKIB1 MYO1D TMEM70 NEK1 MAGT1 EBF1 ARB2A GANAB MLLT6 PIK3R5 CADM1 IL10RA NEK8 ARRDC2 SNX10 KIF13A ZBTB14 ACP2 MBP DYNLT2B ING5 CHD3 PDGFD CASP8AP2 ASAP1 OAT PSMC2 ITSN2 NDUFA13 KLHL6 FCMR KDM4A SLC37A1 BANK1 TAF15 ATAD3A ELL PGM3 CARS1 BST2 FDFT1 NFATC1 GPR155 DENND6B ZNF320 OST4 CHCHD2 ARFGAP1 AIFM3 DCPS PNPLA7 UCK2 GOLGA3 ARF1 LRRC42 CDK6 IGF1 EHD4 PATJ BLK PDIK1L CDCA7L RAPGEF2 CEP135 RCAN3 ORMDL3 SLC10A7 ZDHHC2 TIMM17B
